Source: Rummagene, which extracts columns of genes from supplementary tables. Genes are given as human symbols even where the study used another organism, and not in the table's order.

Genes (20): ANPEP, CD14, CD163, CD19, CD27, CD28, CD33, CD34, CD4, CD47, CD69, CD70, CD84, CD8A, FCGR1A, IL3RA, KIT, NCAM1, PTPRC, THY1
Column: jci-135-176818-s329.pdf-0-Antibody

Genes (21): ANPEP, CD14, CD163, CD19, CD28, CD33, CD34, CD4, CD47, CD69, CD70, CD84, CD8A, FCGR1A, FLT3, IL3RA, KIT, MME, NCAM1, PTPRC, THY1
Column: jci-135-176818-s329.pdf-1-Antibody

Paper: PMC12126229
